Gene lists read by software from the paper's tables and supplementary files (Rummagene). Names were converted to human gene symbols, whatever the organism studied; row order is not kept.

Genes (6): IGFBP1 IGFBP2 IGFBP3 IGFBP4 IGFBP5 IGFBP6
Column: 125_2021_Article_5427.nxml--Symbol
Caption: We further analysed IGFBP expression in the Pima DKD cohort [**1**]  Glomerular IGFBP-1 is reduced early in type 2 DKDFCIGFBP1IGFBP2IGFBP3IGFBP4IGFBP5IGFBP6

Paper: PMC8187213
